Paper: PMC13778551 (part 2 of 2)
Source: Rummagene, which extracts columns of genes from supplementary tables. Genes are given as human symbols even where the study used another organism, and not in the table's order.

Column: pnas.2624410123.sd03.xlsx-Dataset_S3-Unnamed_8
Genes (2443): GOLPH3, SLAMF1, ACKR3, TEX51, PTGER4, PSMA4, NDUFAF3, FSTL4, TMEM163, NLRP11, ADAM17, KCNC4, FBXO10, ADAMDEC1, KDM3A, CORO7, TMEM131L, SENP2, MLLT10, SERPINA2, SERPINE3, BCAS4, TRIM41, USP15, VCX3A, NRP2, TRIM9, TNFSF9, WSB1, TP53BP2, SCNN1B, PIKFYVE, STAMBPL1, POLR1D, DAPP1, OPRL1, JCHAIN, RESF1, NDUFC1, PEG10, MPP7, HMCES, IFT57, EGFR, SEPTIN9, PARP4, CD79B, CCDC88C, CDKL4, STAT3, PCNP, ATG4C, WWOX, SCAMP5, IRF2, CITED2, BICD1, BEND5, ELAPOR1, MAST4, RGPD1, RABEP2, ATP6V1E2, DNMBP, SCAP, ZFAT, MPRIP, CHLSN, TXNRD1, FAM194C, P2RX1, P2RY8, NUP160, GBE1, MEF2D, RNF6, SPEN, CBS, KLHL14, RNF44, MAST2, CR2, BZW1, MECOM, ATP8A1, NCOA7, TNFRSF17, ERGIC1, RPSA2, TMSB10, LYPLA1, ZFR, PVRIG, PRDM15, TACC1, ERCC1, QPCT, FCRLA, FTHL17, EVL, ZFYVE19, MAP2K1, RASGRF1, AMOTL1, JADE1, SLCO4A1, FBXL22, SCN4A, CARD11, ENPP3, DOK7, SLC1A2, ETFBKMT, SORL1, ZC3H12D, RGS8, S1PR1, DUSP1, GPRIN3, ATP2A3, THRB, JUND, TBXT, GNB1, GGNBP2, GNB5, PLAC8, ZFYVE26, STIM1, PLXNC1, B3GLCT, EVI2B, TCAF2, OPA3, RNF145, GPR68, RGS10, GRPR, ZNF396, CPAP, RMDN1, EIPR1, LYPLAL1, ENY2, ZNF383, LARGE1, ALG2, SKIL, CPEB3, ST3GAL1, PRG4, SERPINA11, BAIAP3, CXCR4, MAPK1, MYO7B, CTPS2, LAPTM5, CARS2, RPS4Y2, PTK2B, PTPN6, MUC20, SGCD, EMID1, ENPP5, TP73, SNX3, LIMS1, PRLR, PNOC, CD2AP, CDC42EP3, ZFP64, CNDP2, MYRFL, ANXA6, PTPRQ, ZBTB38, RBPJ, HTRA4, ROCK1, RUBCNL, ZNF664, GCOM1, ZNF287, USP33, ARHGAP4, METTL14, RAPGEF1, ARL5A, AHCYL1, COX18, C8orf44-SGK3, WDR36, GPR160, PHF3, DUSP5, IKZF3, PDCD6IP, NUBP1, TFPT, RAD1, RHEX, RBM6, PRKCB, SLC45A3, RSPH14, LILRB1, ELP3, PRM1, PMAIP1, ARMC9, AGRP, RGS13, ROR1, WEE1, BMF, TC2N, TLR7, ADD3, RUNX1, MED30, MED13L, MLANA, CHL1, SLC25A13, PFN1, SMARCB1, NPY, MSI2, KLHDC4, IL40, CAPRIN1, FNDC1, MAPKAPK2, CBX8, MS4A12, TEX29, OTUD5, HVCN1, DAAM1, SYT16, PDLIM2, SARAF, PHLPP1, SLC25A38, KANK2, SMAD3, TMED10, ZMYND11, ACKR4, FBXL19, BACH1, CELF2, EML6, CRELD2, PDIA6, ALOX5AP, SAXO6, TLR3, CDK5RAP1, KLHL6, INPP5A, ARHGEF10, PTPRO, KIT, KLHL5, ATOSA, TRIM14, PDSS1, CPHXL, CARMIL1, BPTF, LPCAT1, TMSB4X, PLCXD3, TRAPPC9, SLC4A8, OR13A1, PTPN18, CPLX3, REV1, ADPRM, NIPAL4, C4orf50, HPCAL1, KATNAL1, GBGT1, TTC9, DTX1, IPMK, TEX9, CD80, PARP14, COPS7A, LRRC1, BIRC3, SFMBT1, PRAG1, HIF1A, CD86, MAX, PPP2CA, ZZZ3, MACROD2, CAPN7, DBNDD1, MTUS2, TRIM25, GNG7, BAG6, NFKB2, SEC11C, INTS10, NR5A2, LY86, NUDT17, KDM6B, SLC9C1, SLC9B2, ETV7, SLC66A3, HMCN1, H1-8, PARP8, CSK, ABI1, H4C2, SLC15A1, TERF2, XKRX, DPP7, TRAFD1, GANC, GINS3, STAT4, WDR27, FABP7, ADAM28, AKAP17A, RSPH1, SPRY3, IL13RA1, IER5, ZFAND4, GAS7, BASP1, RPL15, HIBADH, MFHAS1, HSPA4, DNAJC5B, AOPEP, FCMR, SMC6, PPOX, CNST, PAX5, ATF7IP2, MFAP5, SETBP1, SNN, TRMO, COL9A2, LOXL2, NCK2, NADK, NUAK2, CMTM3, TM9SF2, BAZ2A, NEK10, DNAJC15, CDK5R1, CDKN3, MME, ARRDC2, PRPF40A, AFF2, CBFA2T3, CMKLR2, LYN, IFIT3, PARP11, CLMB, CYRIB, MANBAL, PROC, FOXO1, GPR15LG, LYSMD2, CD180, HLA-DOA, CLDN23, USP8, CYFIP2, ZNF700, UBAP1, MEF2C, ZNF292, HELQ, TLR6, SYT17, CCDC138, TLR1, IL21R, LTA, RSRP1, CCND3, UBE2E2, SERPINB6, ABLIM1, VPREB1, ELL3, SP100, ABCA6, BICD2, VASP, LRRC8C, NUDT13, SDK1, NAIF1, POU2F2, CCL4, STARD13, HTR3A, CCDC106, C20orf96, BTRC, VSIG4, PHRF1, SCAF4, UBC, KCNH8, ITPR1, FRMPD3, ST6GAL1, KLF9, TBC1D7, PKD1L1, CAMK2D, RECK, NAA25, JAK1, ENTPD4, ARHGAP17, PDP1, SDE2, EPB41, MYL12A, GMFB, ATP6V1G1, CSMD2, LOC728743, BCL2A1, CLNS1A, ATM, CDC42BPG, NPTX2, GTF3A, CNR2, LAMP3, ZNG1B, TP53INP2, WDR46, ZNF460, SIDT1, P2RX4, AHI1, SIPA1, HACD2, FCN1, FGGY, TRHR, ST3GAL2, SLC24A3, SLC22A31, UCP3, KDM2B, IRF1, NEB, ZDHHC11, FAM228A, FAM78A, UPF2, PPP4R3A, TOR4A, GOLM2, MTMR2, CD96, GRAMD2B, DNASE2, SLC25A24, C20orf204, MDH1, IL1A, SOCS3, N4BP2, H3-5, KIF3B, PCDH15, PLEKHF2, SOWAHB, LITAF, STK40, ZBTB25, MRPL4, INTS6, CDCA2, NSMCE3, HNRNPL, GAGE13, DNAJB6, TCF3, NUFIP1, HLA-DRB1, NFX1, CERT1, OFD1, SCRG1, TIAM2, NKX6-3, PTRHD1, IMP4, SPO11, ZNF367, FAM156B, KLRD1, SIAH1, TMEM170B, BNIP5, USP16, ANO10, ABR, JAKMIP2, BAK1, KLF2, LRRN3, CIAO3, CCDC195, SLC38A9, HIP1, PDGFRA, DCBLD2, ANKRD53, NME8, BMP2K, AMFR, IDH2, SLC16A4, PTPRC, TP63, PPP1R18, CDC42SE2, CLIC5, DDX47, GPR141, KIAA1549L, ERC1, SC5D, NBAS, CPNE5, CCDC74B, UQCRB, FASLG, MS4A7, USP20, METTL4, SMARCA2, TMEM9B, SERTAD2, METTL2B, EEF1A1, STRBP, KIAA0040, FAM193A, VOPP1, CD99, PDCD6, RBM26, P2RY14, PAWR, ASPH, FEZF2, CUEDC1, ANKRD13A, DICER1, NR2E3, ICE1, FLT3, SERF2, WDR33, HYPK, MIDEAS, FAHD2B, PPM1L, TMEM132A, DYNC2I1, CCNG2, MAP2K3, ERC2, SLC38A1, JAML, RNF14, PDE8A, SENP8, UST, RXFP4, AQP4, INPP5D, SRD5A1, GIT2, STRADA, CEP128, GLRX2, PIK3CG, SEMA7A, SDK2, OTUD1, IKZF1, MYL2, H2BC6, DEF8, STT3B, PROK2, DENND4A, SRCIN1, BBIP1, ZSWIM9, PDE4A, LIPJ, BMP3, EIF2AK3, TAF4, RB1, BLNK, DNASE1, NT5C3A, NTRK2, RAB7B, DOCK10, ZFAND6, JADE3, BRD2, MRPS9, LTA4H, HDLBP, CERS4, TEC, USP4, ARHGAP15, INTS7, TLE4, PRCD, SYNDIG1, MGAT5, ZC4H2, APOA1, FAM20B, GPAT3, ALOX5, TXNDC5, CD28, LRGUK, C12orf42, JSRP1, GAD2, ZBTB14, ACYP2, SYNPO, ZDHHC14, MICAL1, TNIP2, APOBEC3G, SASH1, IL19, CHMP7, ZNFX1, ABCA1, KCTD18, FGD2, LHPP, RUNX3, SLCO5A1, OR7A17, CCDC6, VGLL4, RNF122, HDAC7, YWHAZ, LBR, PEX26, CLCN4, LRP1B, FNTA, SHISA8, WASHC4, CYBC1, SEC62, EVC, PHF11, CD58, PMEPA1, QTGAL, SOCS5, MEX3C, NFATC2, FBXO5, HDAC9, CMIP, RPTOR, RAB11A, RIF1, DDIT4, CTBP2, C1orf141, TTLL11, SFI1, USF3, FAM107B, ING3, CAT, NIPA2, HSH2D, DNMT3A, CLCN6, CDC123, B3GNT7, IQSEC1, CLEC16A, CAGE1, DENND6B, RFPL4B, ATP8B1, RGS1, THRAP3, PRKCE, RSRC2, KBTBD8, DRD4, OR4E1, LEPROTL1, PTGIS, GCNT1, PTAFR, APBB2, CRYBG1, DRAM1, FNDC3B, AEN, MGMT, RBFOX2, RBM47, MCM3, UGCG, DUSP6, WDR19, RNASET2, FMN1, WDFY2, GSDME, REM2, CPQ, RCSD1, PPFIBP2, LINGO3, ARHGAP6, SNU13, MTG1, B3GALNT1, SLA, IL22RA2, LOC102724023, FBXL5, FBXO31, TOX, NPBWR2, NOTCH2NLC, PIGBOS1, UGT8, MKLN1, PFKM, PLG, CYBB, NUDT15, MDM2, DGUOK, MBP, MAF, RBBP5, BRD4, IKBKB, SNTB2, PUS1, RPL7, EGFL6, PPM1K, PARM1, RICTOR, RIN2, ZNF141, ERP44, SS18, COTL1, RMC1, JADE2, ZNF101, RCOR1, PARP1, EDN2, MAN2C1, CBLB, TNR, KDM4B, PRKAB1, NDRG4, SMNDC1, SOCS1, SMIM32, C2orf76, PIK3R1, BCL2, WDR81, NDN, APBB1IP, SYNE1, ICA1, SLC12A8, JARID2, CCDC90B, MIGA1, MANBA, TUBD1, ARL14EP, AP4E1, NUP35, PITX2, SHLD1, GRK3, CTTN, SCML4, GCNT2, AP4S1, SNX5, TSSK6, NR3C1, CAMKK2, MNS1, SLC15A4, ERAP2, ZNF487, MIIP, SRSF3, KLRK1, STAP1, ARHGAP25, DNAJC10, DEPDC5, SARDH, TTC39C, MAPK10, SHISAL2A, GPI, PLEKHG7, NXPE3, RUMY4, PWWP2B, SUPT3H, FGFBP1, LNPEP, GLUD2, SGMS1, NPAT, LDLRAD2, RAPGEF5, SLC39A6, ZNF398, MAP4K3, TMT1A, ITGA4, PMFBP1, CD53, TAGAP, DNAJB2, ENTHD1, TYW3, IKZF2, GRK5, ABHD17B, ZDHHC18, HPS3, HSPB9, FGD6, LRIG1, CAMP, SP140L, ZBTB10, KRTAP4-11, AGMAT, DENND3, SUSD3, MAPRE2, NRCAM, MGAT4A, TBC1D4, ELMO1, GRAPL, DDI1, RGCC, MTRR, TSPYL2, ZFP36L1, FBXO38, VAMP1, AFF1, ATG7, KCNK12, BANK1, CHST9, DDX11, OLIG3, SLC7A6, BTG2, PTTG1, MARCHF3, EHD1, CFLAR, PIGV, LYL1, CD27, PCDHGC5, FIZ1, RNF138, DENND4B, FYN, RAPH1, TIGIT, POLD4, SLC9A8, PPP3CC, VCAN, GPBP1, CNTNAP1, TSPAN14, LITAFD, UNK, DNAI7, HCFC1, ATP2B1, GRHPR, MTOR, ZNF318, FUZ, EHMT1, PBX4, DHRS9, AKNA, PEAK3, FAM241A, SLC4A10, MNAT1, CASP8AP2, MTERF4, ORAI2, SMIM3, LPAR5, ZNF750, PAQR8, SAMD4A, CP, CCR6, TLR9, RFC1, LY9, FRZB, SLC1A1, ACTR3, SEMA4D, TICAM2, CD82, VASN, ADORA2A, ADORA3, BLK, SIRPA, CEMIP2, TMEM156, CNR1, MEPE, POLR1A, ARPC1B, HCN1, C16orf78, TULP4, SNAP23, CD55, C7orf33, SLC25A14, RNFT2, EIF5B, OSBPL3, TERT, PPP2R5C, TSC22D2, MAGEB2, HERC4, PTEN, OGA, UBE2N, TOGARAM2, LTBP1, NUB1, SMIM20, CYB561A3, MAT2B, TXNDC11, PLBD1, TBC1D2, PTMA, RNF144B, BFSP2, PID1, POU2AF1, GGA2, CHI3L2, PPP3CA, MPZL1, FOXC1, IRS1, TRIM22, ATP6V1C1, KATNBL1, TTC27, KCNMA1, ANO6, SLC28A3, MGAT3, CYTIP, CXXC5, RAC2, CHRNB3, HIPK2, CAPN13, FAM187B, PAG1, NGEF, MAML3, TBC1D2B, SOWAHD, ITPRIPL2, CERS6, SYNE2, GPER1, TES, CCDC97, CGA, RNF144A, PTPN3, OR4C46, TPR, HRK, ARID1B, ETS1, PSMD6, NUP88, ZNF80, TTC32, TGM2, C16orf46, ITGAE, DAXX, TK2, TMEM100, SSPN, MARCHF1, SLC17A9, EBAG9, STK17B, ST8SIA4, FSD1L, VAV1, ZHX3, B3GNT3, PRDM2, FRMD4A, AMD1, LDLRAD4, SERPINB12, XIRP2, FKBP5, RASGRP3, LYPD6B, ASAP1, SCRN1, RTKN2, PKIG, CXCL17, PLCL2, CTSH, SSUH2, SRI, C10orf67, ITFG2, GNAZ, IRAG1, FOS, CA8, PSMA6, CD79A, MMP7, FAABTP, DPF3, USP22, CD72, RAD18, DYRK4, PRTFDC1, ATP5MG, MARCKSL1, LANCL1, ARHGAP24, RUFY3, SNX17, DTHD1, SERP2, MEF2A, TRIB2, SPAG4, CYBA, IL1RAP, RPS19, LRCH1, RCBTB2, COQ2, TGFBR2, GPR137B, USP6NL, LY75-CD302, CD164, BRI3BP, CRYGS, LRFN5, PIP4K2A, ZBTB43, ARL6IP5, UGT2B17, FCHSD2, CDCA7, HTR1F, PXK, PASK, MEN1, FTH1, MALT1, ANKRD11, HIVEP1, DPYD, SLAIN2, MTCL2, SPRY1, TRIP11, GLYATL1B, EPSTI1, WNK1, UBASH3B, NFKBID, PAFAH1B1, PRR5, NEDD9, WIPF1, STAM, SH3KBP1, BMP4, CBL, BHLHE41, UBE2J1, CABP4, JMJD1C, RNF19A, PIK3CD, CLIC4, CSRNP1, GCLC, SPACA1, ORAI1, TRAPPC10, TOP1, MAP3K7CL, CCDC102A, POLR3B, NTPCR, UTP3, DNAAF10, OPRPN, PHC3, TMEM140, CENPU, SP110, ST18, IL20RA, CD74, BLM, CERK, WASHC3, PLEKHJ1, PLXND1, P2RY10, LRRC8D, LHFPL2, KDM8, GARIN3, MX1, EMB, NCKAP1L, KIF16B, DYNLT3, SESN1, ERCC6, H4C8, ARHGEF7, PXDC1, PTGES2, SH3BP5, SCARB1, THAP8, TRAF3, KLF13, ALG10, MSGN1, PAFAH1B2, SLC24A1, SMAD2, MYO1E, MYCBP2, PLEKHG1, SEL1L3, EDN1, AMELX, CLINT1, P2RY12, RNF103, SMG6, TAPBP, MAP3K13, GH1, THEMIS2, RPA4, TSPAN33, C9orf72, ZC3H12C, MYO1D, PHYKPL, SLC10A2, TRAK2, IER2, FMNL2, HERC3, VNN1, CNTRL, REPIN1, SLC16A7, ENSA, CUX1, CT47B1, ABI3, ZNF3, ODF1, ARL4C, ARL2BP, RUMY3, SIPA1L1, ZDHHC23, BTD, HLA-DRA, RASGEF1B, TCEA1, CHRAC1, IDI1, GCSAM, SLC25A32, MEF2B, SFMBT2, ASPRV1, TLK2, PHKB, STARD5, SLC37A1, SGSM3, EPM2A, ZBTB34, EGR1, TPD52, SF1, SYTL2, KANK1, ANK3, DNAJB12, MPPE1, FAM43A, AKAP19, CENPM, TSLIG1, HAUS8, SYBU, DIPK1A, ACO2, CRACD, MYBPC1, MRPL15, IL16, FAM181B, TAGLN, FCRL5, SLCO3A1, ZDHHC22, CDK13, QSOX2, MYBL2, SLC41A1, FCRLB, FGD4, CLTC, POLI, FMO1, PROS1, ADARB1, ADRB2, FBXW7, GRIP1, FZR1, CDK2AP1, ARPC2, CCM2, C5, TMEM131, ELK3, TRAK1, PACS1, PDS5A, CD1C, ITM2B, TXNIP, ZNF407, NIBAN1, SLC44A2, CHD2, GPR65, NKIRAS1, ANPEP, INO80D, TAL2, S100Z, TNFSF18, SLC25A19, RERE, TSPAN13, BTLA, COX20, HHLA1, PLCG2, PLPP3, SATB1, CASD1, IRF5, MAP7D1, BMPR1A, RBIS, MPEG1, HS6ST1, ZNG1F, EVC2, NARS1, VAV3, HSD17B4, TCF4, SMAD7, SGPP1, SCPEP1, QTMAN, OAZ2, ODAD3, PGAM2, BCAR3, NUP133, CIRBP, TESPA1, EDEM1, IL12RB1, AFF3, TNKS, RAP1B, RRAGC, TVP23A, RRM1, SNX9, MOB3A, GJA10, CRB2, SLC9B1, MTIF3, THAP3, USP34, COL9A3, ANXA2R, AHNAK, CEP57L1, ALCAM, TG, COMMD8, DIPK2A, TXN2, MGST2, MRPS27, USP7, MRPS18A, DEXI, ZNF595, DYRK1A, RPRM, IRAK2, TANK, FBXO33, LIMD1, MBNL1, FGD3, BANF2, IDUA, FARS2, VSTM2L, CYREN, SUB1, DOCK1, MYBPC3, IFNAR2, CRIP3, SPG7, ANKRD62, RPL7L1, CD247, PARP15, STS, MMD, TNS3, DMAC1, SIAH2, USPL1, LHFPL6, MSN, HRG, AKAP13, CPNE3, MYBL1, ATXN10, CLECL1, ZC3H7A, DARS1, BLOC1S6, ZBTB17, PADI2, ARHGEF10L, MS4A13, LBH, PRKCI, IFNLR1, SULT2B1, DRC10, LYRM7, TTC21A, NELL2, CD38, BICDL1, KLHL36, SLC9A7, PPP6R1, HLA-DQB1, MYC, GJE1, TMEM91, ADPRHL1, CMTM6, ORMDL1, FAM3C, TMA16, BCL7A, SETD7, FOXN3, PDK3, PIM3, TLL1, RAB11FIP4, KCNAB2, RBM44, WDFY4, ZNF106, FZD1, MGAT1, ZNF732, TXK, GABARAPL2, ZNF107, CEPT1, SCCPDH, PEX5, CYRIA, TPCN2, ZNF33B, CLCN3, HTR2A, CTSB, MBNL2, IRF8, ARL14EPL, NACA2, WDR41, POU3F1, LCP1, MSH6, TEX14, ATG16L1, SLC16A9, RUNX2, ZCCHC7, EEPD1, CFAP20DC, OGFRL1, MORC3, SLC45A4, PIGA, MICAL3, ACSL1, OTULIN, RPRD1B, BIK, ZFAND3, NBPF8, TTF1, EQTN, OSBPL8, CARD8, PTGDR, MRPL44, SNAI2, LETM2, MAP6, NOL11, SCIMP, HLA-DQA1, AMZ2, TRIO, MANSC4, CDK14, TNFRSF10A, PTHLH, IDE, TSC1, RRAS2, RPS6KA5, ASTN2, INPP5B, ZNF831, UHRF2, NT5DC4, PHTF2, GAP43, YWHAQ, LMO1, ARHGDIB, TRMT5, SEMA4B, LPXN, SLC9A9, FCRL2, RMI2, IRF4, CRTC2, SYK, LRRC31, TSSC4, MAP3K5, XPO6, NPIPB11, WDFY1, NSRP1, GRAMD4, CDCA3, TBC1D9, P2RX5, PDZRN3, GLDC, INSIG2, TRIB1, DNAAF2, KLF12, PPIF, SAP30, IL10, CDR2, MRPL42, GRID1, EVI2A, HMOX1, TRERF1, PDCD10, FERRY3, CENPV, PIM1, IRF2BP2, CUL3, CEP135, AP1M1, ADA, TMEM229B, STAT5A, C1orf162, SLC26A4, CPD, HSBP1, KMO, FCRL1, SH2B1, GLB1, ZNF716, XPNPEP1, ADK, PDXK, DPAGT1, PRPF38B, PPP1CC, NFATC1, NDUFAF4, POU2F1, FCRL3, CFAP299, KLHL18, ID3, NSMAF, CYB5R3, DOCK2, TRIM36, CCN2, VWA8, TAF4B, LPP, XCR1, FKBP7, RARA, FAM133B, GGTA1, OGG1, CETP, PDIA5, ARHGEF18, NLK, TSHR, ECHDC3, NLRX1, XYLT1, CPPED1, SH3BGRL3, SPARC, STMN2, GRIN2B, NIPAL1, POU3F4, ASB13, COL19A1, HNRNPH3, TMEM52B, BCL6, PPP1R2C, SELPLG, CDV3, HYCC1, NLRP6, STEAP4, TRIP12, TNFRSF13C, PRKD3, MGLL, RAB11FIP1, RAD23B, BET1, STK4, TRABD, TRANK1, STX7, CCR7, ADAM19, OLFML1, EGR2, CHST10, ITPKB, RBKS, NDUFB9, SMARCE1, NRROS, SMAP2, TMED8, HHEX, TNFRSF21, HLA-DOB, SORD, CRADD, ULK4, KLF6, SLC41A2, GPR18, SKIC3, MTSS1, HLA-DMB, UBE2L5, SNX22, ANKRD33B, SERPINA9, GRAP2, PLEKHA8, CR1L, POU2AF2, ZPBP2, UGGT1, NAV3, TBC1D1, ECHDC1, PIM2, RASSF2, MAP3K1, GPR82, BRIP1, TMCC2, SNX8, ARMH3, ZNF608, CAP1, NANS, CSNK1G3, C2orf42, SMAD1, MAPKAP1, SPTBN1, STX18, TMEM132B, CNTN6, MAP3K14, ZNF395, RGS2, SMKR1, KCNA6, GDA, STIM2, IFNGR1, ST14, BDH2, EPS15L1, EFHC1, CCR1, BCL3, SCX, UQCC2, NEK8, RUMY1, ZFY, RFPL1, OR4M2, RAP2C, SPATA31A5, PXDNL, UTP6, STRAP, CREB5, DUSP4, EPS15, LRRC32, PTTG2, FOXN2, SYAP1, RNF175, CSF2RB, VPS39, IFNAR1, MGA, NEIL1, MAPK1IP1L, ACOXL, PIK3IP1, AANAT, MDM4, MARCHF8, MYOZ2, ZBTB6, NDUFV2, CLEC17A, ANKLE2, CXCR5, AIM2, CHRNA1, CCL3, PCCB, SMIM36, THAP1, TCF20, TMEM80, CLIP4, DAD1, BRD1, RGS20, FBXO16, SMC3, EBF1, LDHAL6B, AMN1, PHB1, ASAH2, VEZT, CEP63, CNOT6L, AUH, CFAP263, ATF7IP, TAFA1, IGLL5, TRAF1, MAG, KCNIP2, CTLA4, CTBP1, TXLNG, AEBP2, FAM177B, LIN9, POU2AF3, ISG20, MFN1, HPS1, DEGS1, DGKD, RABAC1, WIPI2, IFNGR2, RFESD, GMDS, RPAIN, RC3H2, HACD4, ARGLU1, AP3S1, GFOD1, FURIN, SLC2A3, SYPL1, RFTN1, ADD1, ENTPD1, UBAC2, ANKFY1, RIPOR1, CYTH1, ELAC2, SRGAP2C, ACSS1, CARHSP1, PHF19, TIFA, CABLES1, GPCPD1, INPP5F, WDTC1, GAB1, CNPY4, FUCA1, RABEP1, PUS10, PRDM1, GOLGA3, ANXA4, CD1B, TENT5C, ETV6, EFCAB5, SLC23A2, TMC8, RBFOX3, DCP2, TMEM200C, PICK1, STAG3, TRAF4, PDE7A, VXN, BMPR2, ELOA, TXLNB, RIC1, MRPS35, C11orf24, RLF, RAB5IF, BARD1, CEP68, RPA1, SHANK2, MDFIC, SPAG16, PUS7, FFAR1, LYST, CEACAM21, CCNI, RORA, HAVCR2, TRPM4, USP32, PEX39, SLC35E1, SNX11, ENPP6, RAB35, NUGGC, PLEK, RYBP, NCOA3, MAP3K8, B3GAT2, ZBTB16, SGK1, PIP5K1B, GALNT2, DHRS12, VPREB3, SCOC, DNTT, PIGT, NUDT1, GSTK1, ACY3, GRB7, HMGB1, COMMD3-BMI1, SH2B2, NDUFAF6, IGSF6, RAP1GDS1, FCGBP, OAS2, CCL4L2, KCNJ1, BCL7C, BCOR, TEX44, PTPN2, TFEB, ZCCHC10, HES1, MYLIP, ASMTL, UQCC4, TBC1D14, ELF1, KDM4C, H2BC26, GMPR, MOB1B, ARID5B, PRRC2C, KCNK9, SLC6A6, BACH2, PRICKLE1, TLR10, C5orf24, IL2RA, IRAG2, TCL1B, FFAR2, SPPL2B, FIGNL1, SLAMF6, CIITA, RPL37A, ITGB1, CXCR3, TASOR2, TBC1D22A, FXYD6, GALNT17, SLC14A2, CHD9, SRC, SOS1, WASF2, RIPOR2, DDX5, SAMD7, KRTAP5-11, VRK2, MAP4K4, HDAC4, CD22, ENO4, SPMIP7, LRRK2, SLC8A1, DPYSL2, KRAS, GYPC, ARHGAP10, NSUN4, RNF41, SLC2A5, CHSY1, DCTN6, APBB1, MS4A2, HS3ST1, CTSS, MS4A14, DUSP10, CNKSR2, CYP7B1, TMX4, S1PR2, LRRK1, RNF8, CEP85L, NUDT4, GDPD5, PDE4D, RPS29, CDK19, UBALD2, EFHB, CSRNP3, ALG10B, NUDCD3, ATP10A, AKIRIN2, PLXNA1, PITPNC1, SH3TC1, IRX6, ICOSLG, FNBP1, CD5, ARHGAP22, PAPSS1, IRAK1, CSGALNACT1, TMEM243, ANKDD1A, GARRE1, FAM76B, NREP, WDR74, PNKP, RHOH, SHCBP1, PLGRKT, KPNA3, LSM3, TRPV2, ARFGEF2, PALD1, YPEL5, EEF2, SNED1, ATG16L2, PSAP, KLF8, GALNT6, SLC7A14, DMXL2, PIK3AP1, RASSF3, PTH1R, LHX8, ASB2, TMEM117, MC4R, TMEM154, LSM14A, DMD, SPRED2, RUBCN, SZRD1, LGMN, NFASC, NINJ2, RAP2A, DENND5B, DNAJC12, ANTXR2, POMP, ITPR2, DCAF12, USP35, OR5B21, TGIF1, CD320, TAFA5, AMPD3, SPINT2, SGPP2, NEDD4L, IL10RA, PIK3C2B, SPINK2, XKR6, TCTN1, SEC61B, RBM33, CD69, SPATA31D1, SSTR2, AUTS2, PALM2AKAP2, BHLHA15, KYNU, SMIM14, UCP2, AGFG1, HIVEP3, SDCCAG8, DDX59, TUBA1B, PIP, USF1, AKR1A1, MAP3K2, CNTNAP2, DPY19L2, ZFP36L2, BRI3, METAP2, LMO2, BCL2L11, LCK, MARCKS, TBX15, ALPL, ZNF565, PLXNB2, TOR3A, SETMAR, ZNF197, ACAP2, CHST2, AMN, GINS2, SWAP70, FAM53B, CTCFL, HIP1R, MAPK13, GPR34, LYRM9, SYVN1, GRK2, PSAT1, TMEM40, CAMK1, CAMK2B, PLAAT2, C16orf82, CCDC73, EEF1B2, NCOA1, SASH3, XRCC3, PTPRJ, TNFAIP8, LPIN1, GNA12, INHBA, MAPKBP1, PDE4B, RHOBTB2, RASSF6, UBE2O, PELI1, RPL36A-HNRNPH2, EHD3, CORO1A, SLC10A3, SLC39A10, IL4R, JDP2, ABCG1, SULF2, CADPS, TNPO1, SNX2, CSTF2, CEP120, CORO2B, NOX3, AICDA, KIAA1614, TMEM64, CXorf49B, VCF2, F13A1, OSBPL10, NDC1, IL4I1, MS4A1, GDI2, PNPLA8, PLEC, METTL8, SLC30A10, SLC29A2, DGKG, ACTRT3, KCNN3, ANGPTL6, UBE2E1, ANKZF1, MAPK8, ITGB3BP, PLPP5, SAMSN1, MCRIP1, CD83, SCAF8, RASL11A, BCL11A, HSPBP1, ATP1A1, LRRC34, KRCC1, TLK1, LIMK1, PRPSAP2, PLA2G15, SHH, EEA1, GNG2, REEP5, P4HA1, NEU4, PGF, SLC5A3, KCMF1, CCDC191, CLIP1, HMGCL, RAB30, REL, CEP43, ZNF140, GOLGA5, ARSB, SNX30, SERHL2, SYCP3, TBC1D5, VIL1, EFNB2, TICAM1, SUSD6, ANKRD46, ITSN2, CDKAL1, SLC35A5, POTEA, DGKA, TNFSF8, MAD1L1, HCK, CSMD3, MCTP2, ALDH8A1, CHST11, SELENOH, ILDR1, VPS54, PARVB, ARHGEF12, CHMP1B, ZBED2, NNMT, DAZL, APOL5, KLHL42, RFC3, OGT, DPH7, GSTA4, HASPIN, KNTC1, ZNF143, DOT1L, RECQL5, SH3RF1, DENND2D, SLC39A13, E2F5, RELL1, C7orf25, CC2D2B, PHAX, UBE2K, CCDC88A, TDRD10, KLF7, LONRF1, ST3GAL5, SLBP, WHAMM, FOXK2, UBE2G1, MAML2, ADO, TLE3, FILIP1L, ZNF486, RGS7, NEUROD2, HERPUD1, PNKD, EXT1, RCAN2, PTPN1, OXNAD1, ISM2, GCM1, SIPA1L3, IL23R, RASSF4, USP3, SORT1, NAB1, DUSP2, SLC1A5, RHBDD1, EGR3, TRIM2, NIPAL2, EPHA4, NLRP13, RPL21, MYL4, CPM, STK16, H2AZ1, SNX29, MCPH1, FOSB, STK17A, UTRN, NEURL1, DAP, KCNK5, MCFD2, KRTAP16-1, PLVAP, MYEOV, HLCS, TSC22D3, SPOCK3, ZNF791, MAPK8IP3, FOXO3, PRKCH, NDST4, IFT81, SACK1D, SHQ1, SERPINB1, CDYL2, MOB1A, PPP1R3G, CDK6, TRIM37, KBTBD7, FRMD8, MAP1LC3B2, DRD3, TIPARP, C19orf84, GRAMD1C, RABGAP1L, OR2A4, CAPN14, DUSP22, SERPINB9, RNF19B, MAK, BICRAL, CSRP3, CSNK2A2IP, PPP1R14C, MTA3, INO80C, ZNF250, PRSS2, NEK6, ATF1, ALDH1L2, NTNG1, HIVEP2, SCYL3, ADGRL4, A4GALT, STEAP1B, EEIG1, ANKRD30BL, PNRC2, TAF11L7, FOXP1, TLE1, UMODL1, AKAP5, C1orf105, FAM81A, EFL1, DLG2, ACOX3, MCM5, SLC2A1, ARRDC3, CX3CR1, TOB2, MRTFA, LOC102724560, GADD45B, BCR, NCF1, GTF2I, RBL1, TCP11L2, CCDC141, SNTB1, NSD3, BATF, CREM, PPIAL4H, IQGAP2, SEC14L1, SSH2, ZNF775, CCDC69, RRP7A
